Paper: PMC9453157
Source: Rummagene, which extracts columns of genes from supplementary tables. Genes are given as human symbols even where the study used another organism, and not in the table's order.

Column: Table4.XLSX-Sheet1-gene
Caption: Click here for additional data file
Genes (70): ACLY, AGT, AR, ARPC1B, AURKA, BRCA1, CAV1, CBX7, CBX8, CCND1, CDK1, CDK6, CDKN1A, CDKN2A, CENPA, CHEK1, CKB, CPEB1, CXCL1, E2F1, EZH2, FOS, FOXM1, GKN1, HEPACAM, HJURP, HK3, HSPB2, ID4, IFNG, IGFBP1, IGFBP3, IGFBP6, ITPKB, LIMK1, MAD2L1, MMP9, MYLK, NOX4, NUAK1, P3H1, PDZD2, PIM1, PNPT1, POU5F1, PROX1, PTTG1, RAD21, RBP2, RPS6KA6, RUNX1, SERPINE1, SIX1, SLC16A7, SNAI1, SORBS2, STK32C, TACC3, TERT, TFAP4, TFDP1, TGFB1I1, TNFSF15, TRPM8, TXNIP, VEGFA, WNT2, WT1, XAF1, ZFP36

Column: Table5.XLSX-Sheet1-NRG
Caption: Click here for additional data file
Genes (62): ACLY, AGT, AR, AURKA, BRCA1, CAV1, CBX7, CBX8, CCND1, CDK1, CDK6, CDKN2A, CENPA, CHEK1, CKB, CPEB1, E2F1, EZH2, FOS, FOXM1, GKN1, HJURP, HK3, HSPB2, ID4, IFNG, IGFBP1, IGFBP3, IGFBP6, ITPKB, LIMK1, MAD2L1, MMP9, MYLK, NOX4, NUAK1, P3H1, PDZD2, PIM1, PNPT1, POU5F1, PROX1, PTTG1, RAD21, RBP2, RPS6KA6, SERPINE1, SIX1, SLC16A7, SNAI1, SORBS2, STK32C, TACC3, TERT, TFAP4, TFDP1, TGFB1I1, TXNIP, VEGFA, WNT2, XAF1, ZFP36

Column: Table3.XLSX-Sheet1-Cellular_senescence-related_genes
Caption: Click here for additional data file
Genes (276): AAK1, ABI3, ACLY, ADCK5, AGT, AKR1B1, AKT1, ALOX15B, AR, ARPC1B, ASF1A, ASPH, ATF7IP, ATM, AURKA, AXL, BAG3, BCL6, BHLHE40, BLK, BLVRA, BMI1, BRAF, BRCA1, BRD7, BTG3, CAV1, CAVIN1, CBX7, CBX8, CCN1, CCND1, CDK1, CDK18, CDK2AP1, CDK4, CDK6, CDKN1A, CDKN1B, CDKN1C, CDKN2A, CDKN2AIP, CDKN2B, CEBPB, CENPA, CHEK1, CIP2A, CKB, CPEB1, CSNK1A1, CSNK2A1, CTNNAL1, CXCL1, CXCL8, DDB2, DEK, DGCR8, DHCR24, DHX9, DLX2, DPY30, DUSP16, DUSP3, E2F1, EHF, ENDOG, EPHA3, ERRFI1, ETS1, ETS2, EWSR1, EZH2, FASTK, FBXO31, FOS, FOXM1, FOXO3, FXR1, G6PD, GAPDH, GATA4, GKN1, GLB1, GNG11, GRK6, HDAC1, HDAC4, HEPACAM, HIVEP1, HJURP, HK3, HMGB1, HRAS, HSPA5, HSPB2, ID1, ID4, IFNG, IGFBP1, IGFBP3, IGFBP5, IGFBP6, IL1A, ING1, ING2, IRF3, IRF5, IRF7, ITGB4, ITPK1, ITPKB, ITSN2, KCNJ12, KDM4A, KDM5B, KL, KSR2, LATS1, LEO1, LGALS3, LIMA1, LIMK1, MAD2L1, MAGEA2, MAGOH, MAGOHB, MAP2K1, MAP2K2, MAP2K3, MAP2K6, MAP2K7, MAP3K6, MAP3K7, MAP4K1, MAPK12, MAPK14, MAPKAPK5, MAST1, MATK, MCL1, MCRS1, MDH1, MECP2, MMP9, MOB3A, MORC3, MVK, MXD4, MYC, MYLK, NADK, NANOG, NDRG1, NEK1, NEK4, NEK6, NFE2L2, NINJ1, NOTCH3, NOX4, NR2E1, NTN4, NUAK1, OTX2, P3H1, PAK4, PATZ1, PBRM1, PCGF2, PDCD10, PDIK1L, PDPK1, PDZD2, PEBP1, PEX19, PIAS4, PIK3C2A, PIK3R5, PIM1, PKM, PLA2R1, PML, PMVK, PNPT1, POT1, POU5F1, PPM1B, PPM1D, PRKCD, PRKCH, PRMT6, PROX1, PRPF19, PSMB5, PSMD14, PTTG1, RAD21, RAF1, RB1, RBP2, RBX1, RNASEL, RPS6KA6, RSL1D1, RUNX1, RUVBL2, SELENOH, SENP1, SENP2, SENP7, SERPINE1, SFN, SGK1, SIK1, SIN3B, SIRT1, SIRT6, SIX1, SLC13A3, SLC16A7, SMARCA4, SMARCB1, SMG1, SMURF2, SNAI1, SOCS1, SOD1, SORBS2, SOX2, SOX5, SP1, SPIN1, SPOP, SRC, SREBF1, SRSF1, STAT5B, STK32C, STK40, SUPT5H, SYK, TACC3, TBX2, TERF2, TERT, TFAP4, TFDP1, TGFB1I1, TLR3, TMSB4X, TNFSF13, TNFSF15, TOP1, TP53, TP63, TPR, TRIM28, TRPM8, TXN, TXNIP, TYK2, UBTD1, USP1, VEGFA, VENTX, WNT16, WNT2, WRN, WT1, WWP1, XAF1, YAP1, YPEL3, ZFP36, ZMAT3, ZNF148
